Source: Rummagene, which extracts columns of genes from supplementary tables. Genes are given as human symbols even where the study used another organism, and not in the table's order.

Genes (11): FRMD3, NCALD, CNDP1, ACE, ELMO1, CARS1, ACACB, PRKCB, NOS3, MYH9, EPO
Column: v1.xml-Table_2-Gene_Symbol

Paper: PMC3389140
